Gene lists read by software from the paper's tables and supplementary files (Rummagene). Names were converted to human gene symbols, whatever the organism studied; row order is not kept.

Genes (7): CAPN10, CDK5, CDKN2A, IGF2BP2, KCNQ1, TCF7L2, THADA
Column: 41598_2018_Article_37856.nxml--Gene_Variant
Caption: T2D patients (n = 48) and controls (n = 40) are summarized in Table **3**  Relative quantification (RQ) expression levels of total variants of the 24 genes-of-interest and of their specific transcript variantsCTTOTAL (n = 40)Genes of interest (total variants)ADAMTS9CAMK1DCAPN10CDC123CDK5CDKAL1CDKN2ACDKN2BFTOHHEXHNF1BHNF4AIGF2BP2JAZF1KCNJ11KCNQ1MTNR1BNOTCH2PPARGSLC30A8TCF7L2THADATSPAN8WFS1Transcript variants of interestCAPN10 tv3CDK5 tv1CDK5 tv2CDKN2A tv1CDKN2A tv3CDKN2A tv4CDKN2A tv5IGF2BP2 tv4IGF2BP2 tv4, 5, 6 & 7IGF2BP2 tv7KCNQ1 tv1TCF7L2 tv4 & 9TCF7L2 tv12THADA tv1 & 3THADA tv4THADA tv5

Paper: PMC6365563
